Paper: PMC13716303
Source: Rummagene, which extracts columns of genes from supplementary tables. Genes are given as human symbols even where the study used another organism, and not in the table's order.

Column: v1.xml-TABLE_1-Gene
Genes (20): CDC73 CDKN1B DICER1 GCGR GNAS MAFA MAX MEN1 NF1 PRKAR1A PTEN RET SDHA SDHAF2 SDHB SDHC SDHD TSC1 TSC2 VHL

Column: v1.xml--Main_Gene
Genes (7): AIP CDKN1B DICER1 GPR101 MAX MEN1 PRKAR1A

Column: v1.xml-TABLE_2-Syndrome; v1.xml-TABLE_2-Gene
Genes (5): SDHA SDHAF2 SDHB SDHC SDHD

Column: v1.xml-TABLE_3-Gene
Genes (8): AP2S1 CASR CDC73 CDKN1B GNA11 MAX MEN1 RET

Column: v1.xml--Syndrome_Disorder
Genes (6): CASR CDC73 CDKN1B MAX MEN1 RET
